Paper: PMC12118864 (part 4 of 10)
Source: Rummagene, which extracts columns of genes from supplementary tables. Genes are given as human symbols even where the study used another organism, and not in the table's order.

Column: pone.0314125.s001.xlsx-R_officinalis-phenylacetic_acid; pone.0314125.s001.xlsx-S_officinalis-phenylacetic_acid; pone.0314125.s001.xlsx-T_vulgaris-phenylacetic_acid; pone.0314125.s001.xlsx-Z_officinale-phenylacetic_acid
Genes (100): CHRM2, CHRNA7, DAO, PSEN2, CA5A, PTGDR, CHRNA4, HSP90AA1, BCHE, CNR1, CACNA2D1, CES2, SLC6A3, CA7, HTR2B, ENPEP, AHR, NOTUM, ESR2, PTPN2, CA13, CHRM4, CAD, F2, CDC25A, FABP1, MAOA, CA5B, HDAC3, EGLN3, MGLL, TRPM8, PTGS1, FEN1, FDPS, SLC22A6, BBOX1, KDM6B, REN, HDAC2, CHRM1, FYN, CAPN1, DUSP3, ANPEP, CHRM3, KMO, HDAC5, AKR1C1, HCAR2, CNR2, GABRB3, TBXAS1, HTR2C, HDAC7, HDAC6, SLC7A11, CSNK2A2, CA4, CA2, PTGDR2, GABRA1, AKR1C3, PTPRC, PIM1, CA1, CA14, SIGMAR1, CAPN2, YWHAG, ACE, RNPEP, PPARA, GRM1, CES1, SLC16A1, LCK, HDAC9, CXCL8, CPN1, KDM2A, SRD5A2, AKR1B1, PAM, PTPN1, FOLH1, MAOB, FAAH, CA3, HSD11B1, SLC6A2, CSNK2A1, SLC6A4, KDM4C, HSD17B3, ACHE, HDAC4, ESR1, KCNN4, PTGS2

Column: pone.0314125.s001.xlsx-R_officinalis-2-ethyl-4_5-dimethylphenol; pone.0314125.s001.xlsx-S_officinalis-2-ethyl4_5-Dimethylphenol; pone.0314125.s001.xlsx-S_officinalis-2-ethyl-4_5-dimethylphenol; pone.0314125.s001.xlsx-T_vulgaris-2-ethyl4_5-Dimethylphenol; pone.0314125.s001.xlsx-T_vulgaris-2-ethyl-4_5-dimethylphenol; and 2 more
Genes (99): GABRA1, MC4R, QPCT, FLT3, ESRRG, HTR2B, CDK2, HDAC6, LTB4R, TRPA1, BRPF1, CA2, ALB, PARP1, CCR2, CXCR2, TNNI3K, DUSP3, KDR, POLB, GPR18, CTSL, ASAH1, HDAC3, MCL1, TUBB1, GPR55, HDAC8, DAO, PTGS1, CYP26A1, MAPK10, BCL2, CCNB3, MAP2, HDAC10, NOS1, DRD3, SLC6A4, CTSK, ALPL, ADRB3, ALOX12, HSD11B1, TNNC1, PGR, PTK6, AURKA, CHEK1, NOS3, LDHB, HDAC11, MAPK8, HDAC1, DRD5, ESR1, GPR84, CYP11B1, GSK3B, JAK2, BRAF, JAK1, BRD1, SLC6A3, CTSS, KCNMA1, CYP19A1, FGFR1, ADRB2, CHRM1, RORC, JAK3, CHRM2, ESR2, LDHA, EPHX2, CD38, HTR2C, AKT1, NISCH, CNR1, IDO1, HRH4, BCL2L1, PRKCA, GABRB3, HSD17B1, MAPT, GAPDH, CYP26B1, GABBR2, CES1, CRHR1, ADRB1, MAPK9, SIRT2, AR, CA4, SLC6A2

Column: pone.0314125.s001.xlsx-R_officinalis--Terpinyl_acetatec; pone.0314125.s001.xlsx-S_officinalis-Terpinyl_acetatec; pone.0314125.s001.xlsx-T_vulgaris-Terpinyl_acetatec
Genes (96): SERPINA6, HSP90AB1, SQLE, PTGES, HSD11B2, ADRA2C, ABCG2, MET, NR1I2, TBXAS1, EGFR, GPR55, NLRP3, CEL, XPO1, CTSL, CYP2A6, PDE7A, IDO1, CYP17A1, TRPA1, HRH4, ADRA2A, PIK3CD, PTPN1, PDE10A, CYP11B2, TNKS2, HSD17B3, CCR5, AR, EPHX1, CCR1, P2RX7, CTSK, ADRA1A, CNR1, EPAS1, ICAM1, HSD11B1, TLR8, MGLL, AKR1C1, CA2, CTRB1, ABCC1, FLT3, CTSH, ADORA2A, PTGS2, CA1, ELANE, QPCT, ALDH2, HTT, PLA2G2A, SELE, VCAM1, GABRA2, GRM4, CYP19A1, LIPE, MAPK14, HMGCR, ALDH3A1, PRKDC, PRSS1, CYP11B1, CTSB, ATP12A, TAS2R31, PTPN2, F2, TBXA2R, SLC6A3, HIF1A, TAAR1, KCNK2, CCR8, GABRB3, GRM5, CHRNA4, SHBG, CREBBP, FAAH, ADRA1D, CTRC, PLA2G6, CES2, LSS, ADRA2B, AKR1C2, CYP2C19, HSD17B2, HRH3, TGFBR1

Column: pone.0314125.s001.xlsx-R_officinalis-Thymol_1; pone.0314125.s001.xlsx-S_officinalis-Thymol; pone.0314125.s001.xlsx-S_officinalis-Thymole; pone.0314125.s001.xlsx-T_vulgaris-Thymol; pone.0314125.s001.xlsx-T_vulgaris-Thymole; and 2 more
Genes (98): GABRA5, LDHB, JAK3, LIPE, TLR9, DRD5, TGFBR1, ACHE, CHRM1, CCNB3, AURKA, CHRM2, MAPT, HTR2C, CTSK, PIM1, NOS3, CA5A, NOS1, DRD3, CYP11B2, SCN2A, CD38, GAPDH, HSD17B3, CTSS, NOS2, CCR2, BRAF, MAP2, HSD11B1, SHBG, ALDH3A1, MAPK8, SCN5A, MGLL, CA4, NISCH, JAK1, FLT3, MPI, CES1, HDAC1, MAPK10, ALDH1A1, TNKS2, ADORA2A, CTSL, SIRT2, ALB, GABRB3, MAPK14, ASAH1, HDAC11, CXCR2, CNR1, GABRA1, CYP19A1, MAPK9, JAK2, HDAC10, GRM5, PIM2, HDAC6, ALDH2, LTB4R, SLC6A4, TNNI3K, CA2, HRH4, PTK6, BACE1, BRPF1, BRD1, TRPA1, ESRRG, TAAR1, CHEK1, TTK, GSK3B, POLB, HTR2B, GABBR2, CDK2, ECE2, CBR1, PTGS1, CYP11B1, MC4R, PRKCA, SLC6A3, TSPO, ALPL, ALOX12, AKT1, HDAC3, TYR, SLC6A2

Column: pone.0314125.s001.xlsx-R_officinalis-Carvone; pone.0314125.s001.xlsx-S_officinalis-Carvone; pone.0314125.s001.xlsx-T_vulgaris-Carvone; pone.0314125.s001.xlsx-Z_officinale-Carvone
Genes (100): CHRNA7, PTPN2, PDE7A, CYP17A1, ALOX5, NR1H3, CA1, GSR, NR3C1, CTSB, SRD5A1, CA4, BRD9, PTPN11, ADH1C, PARP10, MAPK3, SLC5A7, FABP1, GABRB3, ADH1B, CHRM1, HSD11B1, CA5A, MAOB, MTNR1A, CYP11B2, PRKCH, IMPDH2, NQO1, MMP1, CA2, SERPINA6, HSD11B2, EPHX1, TOP1, CYP2A6, CTSL, CTSK, SIRT2, HPGDS, ESR1, CCR5, FAAH, NPC1L1, TRPA1, PTPN1, NR3C2, PTPRC, ADH1A, BACE1, MAOA, CHRM5, DRD4, HTR7, MPO, TDO2, ADH4, RORA, CHRM3, AR, CHRNA3, ESR2, NOS2, NR1I3, AHR, TBXAS1, PARP1, ACE, SHBG, MPI, PTGES, TYMS, GLI1, CTSC, DRD2, P2RX7, CTSD, PPARA, NR1I2, CHRM4, METAP1, SLC6A3, GLI2, CYP19A1, HMOX1, AKR1B10, CHRNA4, FLT3, PGR, ACHE, CHEK1, MMP13, NQO2, HSD17B3, SRD5A2, SIGMAR1, GRM5, PIN1, CYP11B1

Column: pone.0314125.s001.xlsx-R_officinalis-Isobornyl_acetate; pone.0314125.s001.xlsx-S_officinalis-Epicedrol; pone.0314125.s001.xlsx-S_officinalis-Isobornyl_acetate; pone.0314125.s001.xlsx-T_vulgaris-Epicedrol; pone.0314125.s001.xlsx-T_vulgaris-Isobornyl_acetate; and 2 more
Genes (100): G6PD, PGR, P2RX7, KDR, GRM5, PER2, GABRA2, NPC1L1, NR1H4, CTSS, NR1I3, HIF1A, AKR1B10, JAK2, CNR2, MTNR1B, GABBR1, CYP11B1, CDK8, BRD3, ADORA3, HSD11B1, NPY5R, UGT2B7, CDC25B, PIM2, POLB, TRPV1, CLK4, CHRM3, PIK3CD, PRKDC, PIM1, ICMT, PLA2G7, LIPE, NQO2, SCN9A, ABHD6, EPHX2, PABPC1, KCNA5, OPRK1, SLC6A3, PTGS2, GPBAR1, CA1, AVPR1A, HSD17B2, TRPV3, PSEN2, POLA1, NR3C2, ADRA1A, CA2, CDC25A, SLC18A3, VDR, SLC10A2, PIK3CA, BRD4, LIPA, NR3C1, IDO1, NR4A1, CA4, SHH, OXTR, SHBG, TRPM8, PRKCQ, OPRD1, ALOX5, CNR1, MMP13, JAK1, PIK3CB, JAK3, PARP1, HSD17B3, LRRK2, SCN5A, ADORA2A, CYP19A1, CYP17A1, ESR2, CYP51A1, AR, ESR1, BRD2, NR1H3, HRH3, MAPK8, MTNR1A, CHRM1, SERPINA6, SIGMAR1, PRKCD, EIF2AK1, CYP11B2

Column: pone.0314125.s001.xlsx-S_officinalis-Camphor
Genes (99): PPARA, GABRA2, NPC1L1, CHRM3, PTGFR, IDO1, MPO, SLC22A6, AKR1B10, FABP5, CA4, GABRB3, NQO2, CDC45, FFAR1, CTRC, NOS2, TYK2, LRRK2, MTNR1A, FLT3, IMPDH2, ADH4, SLC6A3, PAOX, HSD11B1, KCNA5, PARP10, PRSS1, CTSL, HTR7, CTSB, POLB, CA1, KCNK2, P2RX7, FABP4, HMOX1, CYP19A1, SLC5A7, SERPINA6, CHRM1, DRD2, ACE, SHBG, GRM4, SLC6A2, CA2, NR1I3, CYP2A6, HSD11B2, CTSK, EPHX2, ADH1B, CHRNA4, MTNR1B, ACHE, ADH1A, FABP2, CHRM4, GSK3B, KAT2B, ADRA2C, ADH1C, SRD5A2, SIGMAR1, PPARD, FAAH, GLI2, NR1H4, GLI1, CHRM5, FABP3, HSD17B3, CDC25A, PDE7A, GABBR1, CES2, SRD5A1, TBXAS1, UGT2B7, MGLL, BRD9, CHRNA3, SIRT2, EPHX1, MAOB, GPBAR1, G6PD, CYP11B1, CYP11B2, PARP1, CES1, PTGER2, CHRM2, AR, TYMS, DRD4, VDR

Column: pone.0314125.s001.xlsx-S_officinalis-1_8-Cineole; pone.0314125.s001.xlsx-S_officinalis-1_8-Cineol-d3; pone.0314125.s001.xlsx-Peppermint-1_8-Cineole
Genes (65): ADRA1D, NR1H2, ADRA1A, PPM1B, NLRP3, CES1, CA1, POLA1, ESR2, HIF1A, NR1H4, VDR, CDC25A, ADRA2C, CA12, NR1H3, CDC25B, CA9, CES2, PRKCE, ESR1, HSD17B3, PRKCQ, DNM1, CHRM4, ADRA2A, SQLE, AR, HSP90AA1, CNR1, HSD11B1, CYP51A1, SHBG, PPP1CC, PTPN1, OPRM1, CHRM3, PRKCG, ADRA1B, CA4, TRPM8, HMGCR, PAM, OPRK1, CTSL, CHRM2, NPC1L1, GBA1, CHRM5, PRKCH, SIRT2, UGT2B7, FAAH, ADRA2B, CHRM1, CPT1A, NR1I3, ACHE, CTSB, CTSK, PRKCA, CA2, GPBAR1, SHH, CYP19A1

Column: pone.0314125.s001.xlsx-S_officinalis-Linalool; pone.0314125.s001.xlsx-T_vulgaris-Linalool
Genes (99): TRPV3, NR3C2, LRRK2, PRKDC, AKR1B1, DHODH, HCRTR2, ADRA2C, EIF2AK1, NR3C1, BRD2, KCNA5, MAPK8, KCNH2, HMOX1, JAK1, PYGL, LTA4H, TYK2, PREP, TRPM8, AR, ABCC9, TNNC1, HCRTR1, HRH4, SCN9A, PIM3, CHEK1, OPRD1, STK3, PGR, MTNR1B, ACP3, PSEN2, MDM2, SCN5A, TRPV1, KDR, MAPK1, CHRM3, CES1, PTAFR, EGFR, STK26, PTK2, TSPO, CHRM4, ADRA1A, CA4, PTK2B, SLC6A3, CCNE2, PRKCZ, CA1, MTNR1A, TNKS2, HRH3, PDE10A, PARP1, IDO1, PRKCA, CLK4, PTGS2, TYMS, CHRM5, ALOX5, BRD3, PIM1, JAK3, CASR, PER2, AKR1C3, P2RX7, JAK2, ADORA3, ADORA2B, ADORA2A, LIPA, SIGMAR1, MAPK14, PRKCD, CA2, DRD2, HSD17B2, OPRK1, EPHX1, OPRM1, EPHA4, IMPDH2, CCNB3, BRD4, UTS2R, SQLE, GSK3B, CYP19A1, PRKCG, ADORA1, CHRM2

Column: pone.0314125.s001.xlsx-S_officinalis-Caryophyllene; pone.0314125.s001.xlsx-S_officinalis-β-caryophyllene; pone.0314125.s001.xlsx-S_officinalis-E-Caryophyllene; pone.0314125.s001.xlsx-T_vulgaris-β-Caryophyllene; pone.0314125.s001.xlsx-Z_officinale-β-caryophyllene; and 3 more
Genes (77): SHBG, FABP5, CTSD, SIGMAR1, CES2, SPHK1, TOP1, NR3C1, LSS, ADORA3, CNR2, SERPINA6, ADORA2A, CNR1, PTPN1, RARB, PTGES, SRD5A1, ALOX5, PPARD, CYP19A1, NR1H3, SCD, RORC, ESR1, CHRM2, PTGS1, TRPA1, PREP, CXCR3, HMGCR, AR, NR3C2, MAOB, TERT, PPARG, SLC6A4, FAAH, ADORA1, FABP3, GLI1, GLI2, CYP2C19, FFAR1, PLA2G4A, CCR5, CYP17A1, CES1, SREBF2, SPHK2, TRPV1, RBP4, ESR2, BCHE, PTPN2, FABP4, HSD17B3, RARG, RARA, SQLE, UGT2B7, PTPN6, NR1I2, PGR, FDFT1, SRD5A2, PTGER1, PPARA, FABP1, SLC6A2, NR1I3, RORA, CYP51A1, VDR, NPC1L1, PTGER2, ACHE

Column: pone.0314125.s001.xlsx-S_officinalis-carnosol
Genes (97): KCNA5, PRKCZ, ALOX12, CXCR2, GRM5, CCKBR, CA9, LDHA, PDE7A, MMP1, NQO1, MYLK, RIPK2, RET, CDK2, GABRA2, PARP1, ADORA2A, FADS1, CTSK, HDAC2, FGFR1, TYMS, CA12, NOS2, CA2, MMP9, HTR6, ABCG2, IDH1, BRS3, BACE2, BRPF1, ADORA1, TNKS, LCK, ALPL, NR3C2, ALOX5AP, AURKC, KIF11, HSD17B2, MAOB, GPR18, NQO2, CDK4, GABRB3, STK33, PLA2G7, MTOR, GPR55, GRM2, TNKS2, TSPO, NOX4, CASP6, MDM2, PTGES, MC4R, EGFR, GABRA1, PDE4B, PDE10A, DRD2, EGLN1, MTNR1A, LTA4H, AKR1B1, CCNB3, ALOX15, CYP11B2, DRD1, MAOA, CRHR1, MMP13, PDE5A, ADORA3, PANK3, KCNMA1, PLK1, SCN5A, MTNR1B, ADAMTS5, CTSV, UQCRB, MAP3K5, CPB1, CYP11B1, HDAC6, HDAC8, CFTR, CDK5R1, PIK3CA, LRRK2, TRPV1, PDE2A, FPR1

Column: pone.0314125.s001.xlsx-S_officinalis-Ferruginol; pone.0314125.s001.xlsx-T_vulgaris-Ferruginol
Genes (99): CETP, SIRT2, SRC, CDK2, ALOX12, NOS1, MC4R, SLC22A2, NR1H2, PTGS2, GPR18, ESR2, NR3C1, FYN, KCNMA1, HRH1, IGF1R, TRPV1, ADRB3, PIM2, UQCRB, ESRRB, SAE1, ESR1, ACHE, CHRM1, OPRD1, PRKCQ, ALOX15, HDAC6, TACR2, EP300, CRHR1, ADORA3, CHRM2, HNF4A, AR, NR1I3, POLB, ADRA2C, CNR2, GCK, POLA1, HTR1B, HTR2B, NR1H3, ADRA2A, GPR55, ALK, STS, PARP1, QRFPR, CYP24A1, HRH4, TYR, CYP19A1, PRKCD, BRS3, HCRTR2, SLC6A3, KAT2B, GPBAR1, SCN2A, KDR, ESRRA, TTR, HSD17B2, LTB4R, RARB, TNNC1, NOS3, ADRA2B, PGR, P2RY1, SLC6A2, CPT1A, HSD17B1, OPRM1, SHBG, OPRK1, GPER1, HTR1A, ALOX5, SIGMAR1, CNR1, HTR6, ADCY10, GABBR2, MAP2, ASAH1, RXRA, SCN5A, TYMS, RIPK1, GABRA1, SLC6A4, SLC6A9, CHRM3, RXRG

Column: pone.0314125.s001.xlsx-S_officinalis-Limonene; pone.0314125.s001.xlsx-Peppermint-Limonene
Genes (92): VDR, TRPV1, FABP4, LSS, GLI2, SQLE, CDC25B, ALOX5, GLI1, PTPN1, NR3C2, AKR1B10, PPARG, ADORA3, FABP1, PGR, CCR5, RBP4, NR3C1, RORA, ACP1, CES2, SLC5A7, ACHE, PPARD, PPARA, BCHE, SREBF2, PTPN6, RORC, HSD17B3, PREP, CES1, AR, FFAR1, POLB, ESR2, SRD5A1, CNR2, RARG, CD81, PTPN11, CYP19A1, CNR1, PRKCH, NR1H3, G6PD, NPC1L1, SLC6A3, UGT2B7, MAPK3, TRPA1, CXCR3, CYP2C19, PLA2G1B, CHRM2, FABP3, CDC25A, CYP51A1, SERPINA6, TOP1, NR1I2, PTGER2, FAAH, FDFT1, PDE4D, PTPRF, FABP5, SIGMAR1, ADORA2A, RARA, PTGES, RXRG, NR1I3, PTPN2, CYP17A1, HMGCR, HSD11B2, ADORA1, SLC6A2, RXRA, SHBG, SCD, CTSD, RARB, SLC6A4, ESR1, HSD11B1, PTGER1, SRD5A2, PTGS1, TERT

Column: pone.0314125.s001.xlsx-S_officinalis-β-cadinene
Genes (99): SREBF2, SCD, FABP3, ACP1, SRD5A2, MAOB, PPARG, NR3C1, NR3C2, RARG, LSS, FABP4, CDC25A, HSD11B2, TRPA1, CYP17A1, ACHE, CNR1, RXRA, PGR, CYP51A1, CD81, CES2, VDR, FABP5, HSD11B1, AR, MGLL, PPARA, SHBG, NPC1L1, PDE4D, ADORA2A, PIN1, CYP1A2, RXRG, PRKCH, PTGS2, GLI1, ESR1, PTPN6, HTR2A, ADORA1, TRPV1, SIGMAR1, TERT, CTSD, FDFT1, RBP4, RORC, MAOA, PTGER2, NR1I2, PTPN2, SLC6A3, SLC6A4, NR1H3, RORA, RARB, UGT2B7, FABP1, AKR1B10, BCHE, CDC25B, PTGS1, HSD17B3, NR1I3, SRD5A1, RARA, SERPINA6, FAAH, ESR2, SQLE, G6PD, CCR5, ADORA3, CYP19A1, CNR2, PLA2G1B, HMGCR, FFAR1, PTGES, PTPRF, PPARD, KDM4A, CXCR3, ALOX5, GLI2, PTPN1, CES1, CYP2C19, PREP, TOP1, HTR2C, MAPK3, PTGER1, POLB, SLC6A2, CHRM2

Column: pone.0314125.s001.xlsx-S_officinalis-γ-Elemene
Genes (68): HMGCR, SLC6A4, FAAH, ADORA2A, BCHE, HTR2A, SLC6A2, CYP17A1, ADORA1, PIN1, CHRM2, SHBG, ESR2, NPC1L1, PPARG, CTSD, ACHE, PPARA, CYP51A1, CXCR3, CYP2C19, NR1I3, SRD5A1, CCR5, CYP1A2, CDC25A, HSD17B3, CYP19A1, FABP3, HSD11B1, SERPINA6, ALOX5, CNR2, SIGMAR1, PGR, FABP1, NR3C2, RORC, GLI2, UGT2B7, PTPN2, TERT, FABP4, SQLE, TOP1, PTGS2, PTPN1, VDR, CDC25B, MGLL, NR3C1, PPARD, PTGS1, TRPA1, PTPN6, FABP5, ATP12A, MAOB, NR1I2, SREBF2, SRD5A2, NR1H3, ADORA3, ESR1, GLI1, TRPV1, AR, CNR1

Column: pone.0314125.s001.xlsx-S_officinalis-Rosmarinic_Acid; pone.0314125.s001.xlsx-T_vulgaris-Rosmarinic_Acid
Genes (98): ALDH2, PADI4, CASP3, F7, PADI2, MMP14, TTR, MME, BRAF, CASP1, MMP3, ESR1, CASP8, PTGDR2, PYGL, KDM3A, CA6, NOX4, PTPRG, CA1, MMP2, ACE, ANPEP, MMP12, AMPD2, HCAR2, SLC29A1, TYR, AKR1B1, CASP7, AKR1C2, MAPK1, AKR1C4, CA12, LCK, SLC5A1, ATIC, MMP8, PADI3, CASP2, KDM4C, ERAP2, CA4, CA7, TYMS, AKR1B10, MET, PPARD, F3, IGFBP3, PTGS1, THRB, CASP6, VCP, ADORA3, MMP16, DHODH, YARS1, CA2, DHFR, SLC6A2, MMP9, PYGM, CA14, SELL, PPARA, ENPEP, FOLH1, ADK, PIM1, MMP13, CA5A, SELE, AKR1C3, TNF, ALOX12, CA13, AMPD3, IL2, PADI1, THRA, PPARG, EGFR, APP, CA9, MAPK8, NEU2, TNNI3K, FYN, MMP1, SCN10A, SELP, IGFBP5, ADAMTS4, ERBB2, CA5B, SLC5A2, AGTR1

Column: pone.0314125.s001.xlsx-S_officinalis-Bornyl_Acetate
Genes (94): TYMS, KCNK2, PTPN1, CA1, NOS1, EGFR, HTR1A, ALDH2, ADORA1, TGFBR1, GABRB3, ALDH3A1, ADRA1D, CYP11B2, CEL, MCHR1, CCR5, DRD4, PRKCA, GRM4, CYP11B1, CHRNA4, CYP2A6, LRRK2, ADRA1B, MAOB, HSD17B3, CYP19A1, TLR8, CTRC, QPCT, POLA1, HRH4, KCNN2, HSD11B1, CTSC, LIPE, ADH1A, HRH3, HMOX1, NR1I2, GABRA2, NOS3, XPO1, IDO1, TBXAS1, VDR, ELANE, KCNH2, P2RX7, TRPA1, F2, CTSK, MPO, TNKS2, LCK, SHH, GRM5, EPHX1, CDC25A, FLT3, CTSS, ACHE, ADORA2A, PRKDC, CTRB1, HMGCR, ALDH1A1, SLC6A2, CES1, PABPC1, ADRA1A, ADRA2C, GSK3B, ADRA2B, MAPK14, TRPM8, PLA2G6, ADRA2A, PTGS1, STAT3, PRSS1, KCNN3, TAAR1, CHRNA3, MET, PDE10A, KCNN1, CTSV, CA2, HTT, IDH1, NUDT1, UGT2B7

Column: pone.0314125.s001.xlsx-S_officinalis--Terpineol; pone.0314125.s001.xlsx-T_vulgaris--Terpineol; pone.0314125.s001.xlsx-T_vulgaris-α-terpineol
Genes (99): CA4, HSD11B1, MTNR1A, PPARA, CA2, CD81, TOP1, G6PD, NR3C2, LRRK2, TNNC1, PARP1, MTNR1B, SREBF2, SIGMAR1, EPHX2, PTPN1, ICMT, DRD2, ATP12A, STK3, SQLE, BCHE, TRPM8, BRD4, RORA, FABP5, SCN9A, KCNA5, CA1, PSEN2, SLC6A4, ESR1, DHCR7, RORC, FABP1, SLC6A2, LSS, NR3C1, CHRM4, JAK2, PTPN6, PTAFR, OPRD1, EGFR, CES2, SLC6A3, OPRK1, LIPA, FABP4, BRD3, HMOX1, ACP1, PPARD, BRD2, HTR2C, PTPRF, MAPK1, PTPN11, ADRA2C, NPC1L1, NR1H2, AKR1B10, PLA2G1B, JAK1, PTGS1, EIF2AK1, SCN5A, CYP51A1, ESR2, SHBG, CYP11B1, NR1H3, SPHK1, TYMS, CYP2C19, CHRM2, PGR, STK26, ADRA1A, AKR1C3, OPRM1, SPHK2, LTB4R, LTA4H, ACHE, PDE4D, CYP11B2, TRPV3, PTGS2, FFAR1, CYP17A1, FABP3, AR, SCD, HMGCR, CYP19A1, NR1I3, PTPN2

Column: pone.0314125.s001.xlsx-S_officinalis-Verbenone; pone.0314125.s001.xlsx-T_vulgaris-Verbenone
Genes (99): RORA, PDE4D, ESR2, PTGIR, FABP4, MAPK3, TOP1, PLA2G1B, HMGCR, METAP1, HSD11B1, FFAR1, PTPN11, CES1, GLUL, PARP1, IL6, POLA1, IDO1, MPI, CNR1, PREP, PTPN1, SRD5A1, AR, ACP1, NOS2, NR3C1, HTR7, CDC25A, SCD, ADH1A, ESR1, NR1I2, CYP19A1, CA2, PTPRF, BACE1, TRPA1, CA1, DRD4, ALOX5, DRD2, RORC, NPC1L1, ADAM17, CES2, CTSK, NR3C2, FAAH, PTPN2, CD81, CYP51A1, AKR1B10, PTGER1, BCHE, CYP17A1, FABP5, TERT, SERPINA6, SHBG, SRD5A2, HSD11B2, SLC6A4, ADH1B, PRKCH, HSD17B2, PPARG, SLC6A3, PTGES, PPARD, SLC5A7, PPARA, POLB, CCR5, PTGER2, ADH1C, FABP3, ADORA3, CTSD, CHRM1, HSD17B3, TNF, PTGS1, G6PD, PLA2G4A, FNTA, PGR, SIGMAR1, TRPV1, CDC25B, NR1H3, TYMS, CNR2, CA4, FDFT1, PTPN6, FABP1, NR1I3

Column: pone.0314125.s001.xlsx-S_officinalis-α-terpineol; pone.0314125.s001.xlsx-Peppermint-α-Terpinoel
Genes (97): STK3, CHRM4, CES2, NPC1L1, SCN5A, PGR, PTPRF, EGFR, FFAR1, SHBG, CD81, LRRK2, PTPN1, BRD4, SREBF2, PPARD, EIF2AK1, AR, TRPM8, PTPN6, ACP1, PPARA, ICMT, LTA4H, CYP2C19, FABP3, MTNR1B, ESR1, HSD11B1, FABP5, CA4, BRD2, LSS, CHRM2, CYP19A1, JAK1, LIPA, ESR2, PTPN11, OPRD1, SQLE, NR3C1, ADRA1A, SCN9A, SPHK1, BCHE, CYP11B2, NR3C2, BRD3, NR1H3, TYMS, TRPV3, OPRK1, DRD2, CYP17A1, JAK2, HTR2C, G6PD, NR1H2, RORA, CYP11B1, STK26, FABP4, SCD, OPRM1, ADRA2C, LTB4R, ATP12A, AKR1C3, SLC6A2, PTGS2, PLA2G1B, HMOX1, FABP1, SPHK2, SLC6A4, MAPK1, KCNA5, NR1I3, PTAFR, CYP51A1, AKR1B10, TOP1, CA2, EPHX2, ACHE, RORC, HMGCR, SIGMAR1, SLC6A3, MTNR1A, PTGS1, PTPN2, PDE4D, PARP1, CA1, DHCR7

Column: pone.0314125.s001.xlsx-S_officinalis-α-humulene; pone.0314125.s001.xlsx-S_officinalis--Humulene
Genes (98): ADRA2A, MAPK14, CES2, GSK3B, NR3C2, SQLE, CYP2D6, HTR2B, RAP1A, HIF1A, DRD4, ALDH1A1, PTPN1, PREP, CTSK, OPRM1, ADRA1D, DNTT, PDE10A, TACR1, SHBG, SLC6A3, CYP2C9, HTR2C, DRD3, CYP19A1, METAP2, PPARD, VDR, BRD4, CHRM5, S1PR1, AR, MAPK10, ADORA3, CHRM4, HRH2, NLRP3, ADRA2B, MAPK9, PTAFR, HCRTR2, KCNH2, SLC6A2, EPHX2, MDM2, HMGCR, CSNK1D, MTNR1B, RORC, HTR2A, TBXA2R, ESR1, MMP9, ALOX5, NPC1L1, HCRTR1, GPBAR1, IMPDH2, LSS, CHRM3, DRD1, MTNR1A, SRD5A1, KIF11, GABRA5, ADRB1, PABPC1, POLA1, ESR2, MGLL, ADRA1A, ICMT, KCNA5, PARP1, POLB, CTSL, CYP1A2, CYP17A1, SREBF2, HTR6, EBP, HSD11B1, CTSB, TTL, BRD2, MAOB, BRD3, ADORA2A, ADRB3, NR1H3, PTGS1, TSPO, NR1H2, CYP3A4, EPHX1, OPRD1, PPARA

Column: pone.0314125.s001.xlsx-S_officinalis-Caryophyllene_oxide; pone.0314125.s001.xlsx-T_vulgaris-β-Caryophyllene_oxide; pone.0314125.s001.xlsx-Z_officinale-Caryophyllene_oxide; pone.0314125.s001.xlsx-Peppermint-Caryophyllene_oxide
Genes (98): DRD3, NR1H3, HSD11B1, AR, EPHX2, KCNA5, ADRA2B, HIF1A, HTR6, CTRC, CHRM3, MDM2, CSNK1D, HTR2C, CTSB, CDC25A, CTSK, LSS, HRH2, ADRB3, ICMT, BRD2, CYP1A2, PABPC1, ADORA1, SRD5A1, KCNH2, TBXAS1, SIGMAR1, TACR2, HCRTR1, CHRM5, CNR1, TBXA2R, OPRM1, ALDH1A1, GABRA2, ADORA2A, VDR, CTSS, CYP3A4, ALOX5, NOS2, IDO1, CYP2C19, TACR1, BRD4, F2, CTSC, CCR2, GABRB3, MAPK9, ADRA1D, OPRK1, HTR2A, PRSS1, CYP2C9, MAPK14, SLC6A3, HTR2B, SLC6A2, FAAH, ESR1, CYP2D6, OPRD1, CTSV, PTPN1, MAPK10, NPC1L1, ADRA2A, CHRM4, SLC6A4, TOP2A, HMGCR, CTSF, CYP19A1, UGT2B7, SQLE, MMP9, DRD4, MTNR1A, MGLL, BRD3, DNM1, DRD1, P2RX7, ADRA1A, NLRP3, CTSL, CES2, EPHX1, ADORA3, DRD2, IMPDH2, ADRB1, NR1I3, NR1H2, KIF11

Column: pone.0314125.s001.xlsx-S_officinalis-Geraniol
Genes (98): AKR1C3, PTGS1, EGFR, SLC6A3, RASGRP1, EDNRA, CYP51A1, FAAH, CHRM1, CNR1, HMGCR, ADA, PGR, HMOX1, TRPV3, CA5A, PRKCD, MAP3K14, KCNMA1, KCNA3, CHRM5, POLA1, PER2, PARP1, THRB, KCNH2, SERPINA6, MAPK3, HSD17B3, BACE1, OPRM1, SIGMAR1, SRD5A1, CCR5, GSK3B, PRKCE, PRKCQ, SCN5A, PIM1, AOC3, PRKCB, EPHA4, DRD2, CHRM3, PYGL, PSEN2, PRKCH, HSD17B2, F2RL3, JAK3, CA2, MAPK14, PIM3, TBXAS1, MAP3K5, UGT2B7, TYK2, CDK8, NR3C2, CYP2C9, PRMT3, PRKCA, MPO, IL6ST, SRD5A2, CDK5R1, TGFBR1, EPHX1, PTGS2, HSD11B2, HSD11B1, CHEK1, SQLE, CA1, SLC18A3, CDK1, NR3C1, CYP11B1, PRKCG, SCN9A, JAK1, CA4, NPY5R, GABRB3, CYP11B2, MAP2K1, CYP17A1, JAK2, EPHX2, FDFT1, IDO1, CA6, CHRM4, ADORA3, APP, TRPV1, AR, MTNR1A

Column: pone.0314125.s001.xlsx-S_officinalis--Bisabolol
Genes (99): GRM5, ABHD6, SHBG, RORC, KCNA3, PTAFR, MAPK8, ATP12A, PSEN2, PER2, ADORA1, SLC10A2, CYP51A1, PLA2G1B, EZH2, GCGR, FABP3, MDM2, POLB, ACHE, G6PD, CNR1, SLC6A4, NR3C2, ICMT, CHRM3, GRM2, CYP2C9, CD81, ACP1, CHRM2, PRCP, NR3C1, SREBF2, BCHE, EPHX2, CCR1, TTL, PTPN11, PTPN2, CYP3A4, AKR1B10, PABPC1, HIF1A, BRD2, FABP4, PPARD, PGGT1B, ADORA2A, PDE10A, PTPRF, PTGS2, PTPN1, SLC6A2, NR1I3, NPC1L1, SQLE, C5AR1, NR1H3, LIPE, BRD4, CA1, FABP5, AR, CYP2C19, PPARG, NPY5R, HSD11B1, SLC18A3, TNK2, BRD3, EIF2AK1, ESR2, RORA, PTGS1, CA2, RHOA, PDE2A, FABP1, UGT2B7, PTPN6, ESR1, AKR1C3, CA9, GABBR2, CYP17A1, KCNA5, HMGCR, CYP19A1, PDE4D, SCD, TRPM8, OXTR, NPY2R, AVPR1A, CCR9, PGR, SERPINA6, LIPA

Column: pone.0314125.s001.xlsx-S_officinalis-Pinocarvone; pone.0314125.s001.xlsx-T_vulgaris-Pinocarvone
Genes (99): CYP19A1, NPC1L1, TPO, SERPINA6, CHRNA4, SHBG, ACHE, SIGMAR1, BACE1, CDC25C, NR3C1, KAT2B, CCR5, TRPV1, PPARD, CES2, FABP4, CHRM5, PTPN11, CHRM3, CTSB, HSD17B3, PTGS2, GSK3B, SIRT2, PTPN2, SRD5A2, TYMS, NR1H3, PTGES, GLI2, MAPK3, AKR1B10, PTPN6, DRD4, PPARA, NR1I3, PLK1, ADH1C, BCHE, PTPN1, PARP1, AR, BRD9, CDC25A, TERT, CTSL, HTR7, LRRK2, MPO, HSD11B1, HSD11B2, ADH1B, TRPA1, CHRNA3, FABP1, CHRM1, ADORA3, SCD, FABP5, POLB, PDE4D, CHRNA7, FAAH, MAOB, TOP2A, CA2, ALOX5, DRD2, GLI1, ADH1A, ADH4, IMPDH2, EPHX1, CHRM2, CTSD, CHRM4, PREP, PRKCH, CNR1, PTGS1, CTSK, NR3C2, NR1H4, NR1I2, METAP1, PGR, SRD5A1, CYP11B2, CES1, CA4, SLC5A7, FABP3, CA1, MGLL, RORC, CYP17A1, NQO2, PPARG

Column: pone.0314125.s001.xlsx-S_officinalis-α-Campholenal; pone.0314125.s001.xlsx-T_vulgaris-α-Campholenal
Genes (99): CA1, METAP1, DRD2, DRD4, PTPN11, AKR1B10, CYP17A1, CTSS, ADH4, NPC1L1, CTSK, CDC25A, DNMT3A, PPARD, NR3C2, MTNR1A, ACP1, PLA2G4B, SRD5A1, HSD17B3, FABP1, CHRNA7, PLA2G4A, SRD5A2, P2RX7, ADH1B, MTNR1B, CES2, TPO, PTGS1, SLC5A7, AR, BCHE, CCR5, POLB, PTPN1, CNR1, HMOX1, SIRT2, PDE4D, PTPN2, NR1I2, PTGES, FAAH, FABP3, CYP2A6, CHRM4, CHRM1, HTR7, CA2, NR1I3, MAOB, FABP4, CTSD, NR1H3, EPHX2, TOP1, CES1, ALDH1A1, ADH1C, ADH1A, MAPK3, ADORA3, TRPV1, SIGMAR1, SERPINA6, CYP19A1, PLA2G1B, FFAR1, TSPO, CHRM3, IMPDH2, PRKCH, SHBG, MPO, RORC, CA4, EPHX1, HMGCR, TERT, PABPC1, PARP1, CHRM5, PTPN6, GSK3B, NR3C1, G6PD, HSD11B2, PLA2G4C, CYP51A1, CHRNA4, CTSL, PGR, FABP5, SCD, CTSB, PPARA, PTPRC, TYMS

Column: pone.0314125.s001.xlsx-S_officinalis-Carvacrol
Genes (96): CYP26B1, ADRA1B, LDHB, HDAC8, LDHA, QPCT, HDAC1, ESR2, MAPK8, HSD17B3, AKT1, CHRM2, ESR1, MAPK10, GPR18, MAPK9, CD38, HTR6, CA5A, CCR2, AR, HRH4, FLT3, MC4R, ALPL, DRD4, RNASEH1, CA2, SLC6A2, DRD5, ADRB1, KCNMA1, TRPA1, ADRB2, HDAC10, GPR84, ALOX12, BCHE, KDM4E, CYP11B1, PANK3, HTR2C, PAK1, CDK2, ASAH1, EPHX1, SLC6A4, TUBB1, HSD11B1, F2, POLB, IDO1, NOS3, GPR55, DRD1, CYP19A1, HDAC11, DAO, CTSK, PTGS1, LTB4R, JAK3, PTK6, CLK1, AURKA, CA4, CYP26A1, EPHX2, MAPT, CHRM1, PGR, GAPDH, CHRM5, FGFR1, TYR, HDAC6, ALDH1A1, MAOA, SLC6A3, ESRRG, PRKCA, NISCH, SIRT2, CNR1, JAK1, MAP2, DRD3, ALB, DRD2, CXCR2, NOS1, JAK2, DUSP3, ACHE, HTR2B, HDAC3

Column: pone.0314125.s001.xlsx-S_officinalis-Nerol; pone.0314125.s001.xlsx-Peppermint-Nerol
Genes (96): KCNH2, ADORA1, OPRL1, KCNA3, SLC6A3, PTPN22, CCR9, CHRM5, C5AR1, LRRK2, EPHX2, JAK1, CASR, CHRM4, SLC6A9, BACE1, CYP2C9, LIPE, CYP11B1, NR3C1, SIGMAR1, SCN9A, HSD17B2, CHRM1, KDR, CHRM3, HSD17B3, PER2, PRKDC, MAPK8, AKR1C3, PTPN1, FDFT1, ICMT, PTGS2, PGR, F2R, PABPC1, LYPLA1, TTL, PRKCE, BRS3, GRM2, ADORA3, SLC10A2, PRKCD, PRCP, P2RX7, CYP11B2, ABCC9, GCGR, GSK3B, NPY2R, ADORA2A, NR1H3, OXTR, GCK, LYPLA2, KIT, SQLE, IL6ST, MAPK14, NOS1, GRM5, ABHD6, PGGT1B, CSF1R, TRPV1, EIF2AK1, PRKCA, TNK2, PRKCQ, HIF1A, PRKCB, PRKCH, PDE2A, HRH3, IDO1, CCR1, JAK2, KCNA5, PDE10A, CYP3A4, TYK2, PRKCG, PYGL, TRPA1, JAK3, RASGRP1, IGF1R, CDC25A, MDM2, AVPR1A, NPY5R, GLUL, NR1H2

Column: pone.0314125.s001.xlsx-S_officinalis-α-Cadinol
Genes (98): SLC6A2, PTGS2, PRKCD, EIF2AK1, CHRM3, FABP1, PABPC1, IDO1, CYP51A1, ACHE, HSD11B1, NOS2, SLC6A4, LSS, SRD5A2, TOP2A, CHRM2, PREP, PTPN2, ACP1, CDK8, PTPRF, PER2, TBXAS1, FABP4, RORA, SQLE, BCHE, NR1H2, PDE4D, PTPN11, UGT2B7, CES2, SCD, LTB4R, HMGCR, TRPM8, RORC, PPARD, SPHK2, FFAR1, NR3C1, TERT, NPY5R, JAK2, TOP1, SLC10A2, HIF1A, JAK1, PTGER1, FAAH, SLC6A3, PTGES, CYP17A1, AKR1B10, HSD11B2, CYP2C19, NR3C2, SHBG, NR1H3, G6PD, RASGRP3, OXTR, NR1I3, FABP3, ESR1, NPC1L1, SERPINA6, PRKDC, PLA2G1B, GLRA1, POLB, PPARA, AR, ATP12A, KCNH2, CDC25B, SLC18A3, VDR, CYP19A1, PTPN1, PGR, C5AR1, PTPN6, DHCR7, ICMT, FABP5, ABHD6, JAK3, IL6ST, CCR1, PTGER2, ESR2, SREBF2, CD81, SPHK1, GRM5, PTGS1

Column: pone.0314125.s001.xlsx-S_officinalis-3-Octanone; pone.0314125.s001.xlsx-T_vulgaris-3-Octanone; pone.0314125.s001.xlsx-Z_officinale-3-Octanone
Genes (98): ALOX5, CDC25B, MTNR1B, GSR, CA2, MALT1, MCL1, TDP2, CTSL, GABRA2, CHRM4, PAOX, HTR2B, SRD5A1, IDO1, CTSC, ADH4, KAT2B, MTNR1A, CHRM5, ADH1C, CA12, PPARD, GABRB3, CHEK1, GRM2, RGS4, CES1, SIGMAR1, HLCS, PIN1, MMP13, ABCG2, CHRM1, CYP19A1, EPHX2, ACHE, MMP8, MAOA, ALOX15, CHRM2, PDE7A, DRD4, PARP1, CA1, CTSB, CTSK, MMP1, CA4, SLC6A2, SRD5A2, TYMS, SLC6A4, GABRA1, SLC6A3, NOS2, DRD2, ADH1B, NQO1, SIRT2, CHRM3, GRM5, NQO2, EPHX1, MGLL, CYP11B2, FABP2, KDM4E, GSK3B, PARP10, GABRG2, HTR7, TBXAS1, MAOB, MPO, PREP, ADH1A, PTPRC, ALOX12, LIPE, PTPRF, CTSS, FABP5, CES2, FFAR1, HMOX1, HSD11B1, PPARA, AR, P2RX7, IMPDH2, TLR9, CYP11B1, CA5A, NR1I3, LRRK2, CHRNA3, ACE

Column: pone.0314125.s001.xlsx-S_officinalis-Isopulegol; pone.0314125.s001.xlsx-T_vulgaris-Isopulegol
Genes (98): CA1, TRPM8, PIM2, NQO2, ABCC9, PTGS2, HSD11B1, ERBB2, MAPK8, CA4, TRPV3, TNKS2, LTA4H, JAK1, CHRM2, ADRA1A, CDK2, PARP1, SREBF2, TTK, SCN5A, CLK4, HMOX1, EPHX2, IGF1R, ADORA2B, PTPN1, NR1I3, BRD3, EGFR, NR3C1, BCHE, CYP11B2, CTSS, MAOA, UGT2B7, PRKDC, AR, CYP2C19, CYP51A1, PTGS1, LIPA, INSR, TNNC1, PABPC1, CA2, STK26, HSD17B2, MAPK1, ESR2, AKR1C3, ICMT, DRD2, RPS6KA5, LRRK2, PSEN2, NPC1L1, TYK2, SHH, FGFR1, NR1H3, ACHE, CHRM3, CYP19A1, OPRD1, AOC3, BRD2, KCNA5, DHODH, SCN9A, GPBAR1, AKR1B10, MTNR1A, ADRA2C, BRD4, MTNR1B, SLC6A2, UTS2R, ESR1, PTAFR, SLC6A4, SIGMAR1, JAK3, CTSK, PIM1, HTR2C, EIF2AK1, OPRK1, STK3, OPRM1, TYMS, JAK2, KDR, CHRM4, ACP3, CYP11B1, PDE10A, CHRM1

Column: pone.0314125.s001.xlsx-S_officinalis-Genanyl_Acetate; pone.0314125.s001.xlsx-T_vulgaris-Genanyl_Acetate; pone.0314125.s001.xlsx-Z_officinale-Genanyl_Acetate
Genes (100): HRH3, SRC, GSK3B, CA7, GRM2, PARP1, GCK, HTR2C, ALDH3A1, GRIN2B, DAPK3, CA4, CHRM3, LIPE, CA5B, CCR4, CYP17A1, POLA1, CTSH, BACE1, ABL1, CHRM4, SNCA, HTR2A, JAK1, CCNB3, PDGFRA, VCP, KCNJ11, SLC6A4, KDR, CYP11B2, PIM1, SLC18A3, GRIA4, SAE1, CA3, CHRM5, PDE5A, HSP90AA1, ADRA2A, HTR2B, CDC7, SLC6A2, CNR1, EPHX2, TBXAS1, MTNR1B, TAAR1, DCTPP1, NAMPT, GLRA1, KIF20A, EPHX1, CHRM1, LRRK2, CYP1A2, CTSK, HSD11B1, CA12, CDK5R1, CA13, CHRM2, PTGS2, CTSL, BCHE, KCNA5, PBRM1, CTSB, NPY5R, CTSS, CA2, HRH4, PTPRC, MTNR1A, MGLL, GRM5, METAP2, CA5A, CHUK, CYP2C19, CYP11B1, ACHE, CD38, TDO2, S1PR1, KCNH2, FLT1, FAAH, GCGR, IKBKB, NAAA, ALOX5AP, CA14, THRB, ALDH1A1, MAOB, ABHD6, CNR2, ALDH2

Column: pone.0314125.s001.xlsx-S_officinalis-o-Cymene; pone.0314125.s001.xlsx-T_vulgaris-o-Cymene; pone.0314125.s001.xlsx-Z_officinale-o-Cymene
Genes (74): GABRB3, SHBG, KCNH2, ADRA2C, ESR1, PTGS1, PPARA, HTR1D, SLC18A2, TACR2, ALOX5, KDM1A, IDO1, AR, CHRM3, SIGMAR1, HTR2A, SLC6A2, AHR, CHRM1, ESRRG, SLC6A3, CYP19A1, TAAR1, CYP2D6, CYP2C19, CA2, FABP3, SLC5A7, HRH1, SLC6A4, KIF11, MAOB, CYP3A4, CYP1A2, AOC3, NR1H3, HTR2C, CYP2C9, F2, CHRM2, SHH, ADRA2B, AKR1B1, TRPA1, ACHE, ADRA2A, ESR2, BCL2, CES1, CYP2A6, GSK3B, CNR2, CA4, HTR2B, ANPEP, BCL2L1, HTR1B, TYR, GABRA1, ADORA3, KCNN4, HDAC2, HTR6, ADRA1A, MAOA, FABP4, NR1H2, ADRB3, HDAC8, CDC25B, CNR1, PTGS2, CES2

Column: pone.0314125.s001.xlsx-S_officinalis-Pinocarveol
Genes (98): AKR1B10, CTSK, SLC6A2, ADRA1A, TYK2, CHRM4, JAK3, LRRK2, BRD2, HMOX1, CES1, TRPV3, EPHA4, RORC, JAK2, EGFR, MAPK8, RORA, SCN9A, CDC25B, DHODH, CHRM1, PARP1, LTA4H, RPS6KA5, PRKDC, IDO1, HSD11B1, EIF2AK1, NR3C2, ICMT, CHRM3, SCN5A, STK26, AR, CHRM2, PTGS1, NPC1L1, PTPN6, LIPA, CYP11B1, PABPC1, NR4A1, IMPDH2, ADRA2C, CYP19A1, MTNR1A, MTNR1B, PTAFR, PTPN2, POLB, SHH, MAPK1, HSD17B2, KCNA5, NR1H3, GPBAR1, CYP11B2, DRD2, PTK2, OPRK1, CLK4, ATP12A, ESR1, BRD4, CA4, PTGES, HDAC2, KDR, ACHE, NR1H4, HTR2C, OPRD1, ACP3, NOS1, PIM2, BCHE, UTS2R, SREBF2, NQO2, TYMS, JAK1, PIM1, TRPM8, OPRM1, UGT2B7, SLC6A4, ELANE, CA1, CDC25A, STK3, AURKA, CTSS, CA2, NR1I3, BRD3, MDM2, CCNE2

Column: pone.0314125.s001.xlsx-S_officinalis-Spathulenol; pone.0314125.s001.xlsx-Z_officinale-Spathulenol
Genes (99): HSD17B2, SLC6A9, NPY2R, LIPA, CCR9, PIK3CA, RHOA, KCNA5, PGR, BCHE, DRD2, OXTR, PTK2B, ATP12A, TRPV1, SREBF2, TRPV3, SLC6A4, PTGS2, PIM1, HSD11B1, LRRK2, CNR1, CNR2, BRD4, ACHE, UGT2B7, JAK3, BRD2, ALOX5, SCN5A, TSPO, MAPK8, SCN9A, PRKCQ, ESR1, BRS3, EZH2, MTNR1A, ICMT, NPY5R, POLB, PABPC1, EGFR, HRH3, KCNA3, NPC1L1, P2RX7, AKR1C3, MTNR1B, C5AR1, SLC6A3, PER2, CYP11B1, PIM2, OPRD1, CTSK, IDO1, HIF1A, CLK4, PARP1, PIK3CD, EPHX2, AKR1B10, SLC10A2, MMP13, CHRM3, ADRA1A, AR, GRM5, PIK3CB, ROCK2, JAK2, ESR2, SHBG, PLA2G7, AVPR1A, PGGT1B, SLC18A3, STK3, PRKDC, NR4A1, ABHD6, HSD17B3, CYP11B2, NQO2, PTGS1, CYP17A1, JAK1, ERBB2, EIF2AK1, MAPK14, NR1H3, OPRK1, BRD3, PSEN2, CHRM1, CYP19A1, CYP51A1

Column: pone.0314125.s001.xlsx-S_officinalis-Linalyl_Acetate; pone.0314125.s001.xlsx-T_vulgaris-Linalyl_Acetate
Genes (96): TSPO, HTR6, GABRA3, PSMB1, ADORA3, HSP90AB1, PDE10A, ADRA1D, PPARG, CYP11B1, ADRA1A, BCHE, METAP1, PIK3CB, HRH3, CCR8, PGGT1B, ALDH2, GRM5, ADRA2B, P2RX7, TAAR1, SLC6A4, PLA2G6, PIK3CA, CRHR1, FKBP1A, NOD1, CA2, JAK3, ADORA1, GABRA2, CTSL, NISCH, CHRNA4, CTRB1, PTAFR, PIM1, JAK2, GRM2, IDO1, ADORA2B, ADRA2A, AURKA, PLA2G7, HSD17B3, CXCR2, PDGFRA, CHRM5, CHRM3, IDH1, ELANE, THRB, ADORA2A, CTSH, HRH4, EPHX2, ALOX15, ADRA2C, TNKS2, GABRA5, DHFR, CCR5, KDR, CTSB, CES1, EGLN3, TGFBR1, CCR1, PIK3CD, KCNN4, LIPE, KCNJ5, EPHX1, EGFR, PDE5A, BRD4, TRPA1, CYP11B2, PTGS1, P2RY1, LRRK2, GPR55, CHRM2, CTSS, F2, KCNK2, CHRM4, CTSK, CHRM1, GABRA1, FLT3, HMOX1, C1R, PIK3CG, GABRB3
